Paper: PMC12663562
Source: Rummagene, which extracts columns of genes from supplementary tables. Genes are given as human symbols even where the study used another organism, and not in the table's order.

Column: 41467_2025_65752_MOESM1_ESM.pdf-0-Gene
Genes (27): ADRM1, PSMA1, PSMA2, PSMA3, PSMA4, PSMA5, PSMA6, PSMA7, PSMB6, PSMC1, PSMC2, PSMC3, PSMC4, PSMC5, PSMC6, PSMD1, PSMD11, PSMD12, PSMD13, PSMD14, PSMD2, PSMD3, PSMD4, PSMD6, PSMD7, PSMD8, SEM1

Column: 41467_2025_65752_MOESM1_ESM.pdf-1-β2
Genes (5): PSMB1, PSMB2, PSMB3, PSMB4, PSMB5
